Paper: PMC10881832
Source: Rummagene, which extracts columns of genes from supplementary tables. Genes are given as human symbols even where the study used another organism, and not in the table's order.

Column: fped-12-1309693.nxml-Table_1-Gene_mutations
Genes (14): APC, EP300, ARID1A, FBXW7, ITPR2, CX3CL1, SRC, MDM4, IGF2, ERBB4, A2ML1, TP53, CEP164, BRCA2
